Paper: PMC5223377
Gene lists read by software from the paper's tables and supplementary files (Rummagene). Names were converted to human gene symbols, whatever the organism studied; row order is not kept.

Column: 12906_2016_1515_MOESM4_ESM.docx-0-Gene_symbol
Genes (34): MT1G CXCL2 BIRC3 NOD2 HAS3 CXCL8 CXCL6 NINJ1 GNA15 GCH1 NFKBIZ CFB NKX3-1 CD83 MFSD2A C1QTNF1 CEBPD MSC CXCL1 G0S2 PTGES GFPT2 NFKB1 ICAM1 NFKBIA IRF1 SUSD6 MT1X BDKRB2 POPDC2 PDLIM4 CCL2 IL6 CYP4B1

Column: 12906_2016_1515_MOESM4_ESM.docx-1-Gene_symbol
Genes (40): TNFSF9 EBF3 SLC38A2 LDB2 CITED2 FMN2 SETDB2 ZBTB4 ZC3H12A TNFAIP2 FOXF2 DACT3 STC2 TFPI2 SLC25A24 NAB2 ZCCHC14 SLC2A6 ANKRD37 ADCY9 SERTAD4 BCAR3 MNT RIN2 RNF144B SLC39A14 GARRE1 SOD2 WEE1 TMEM200A RASSF5 MIDN SLC20A1 SCHIP1 RBM47 VCAM1 DKK1 TNFAIP6 PHF13 TNFAIP3

Column: 12906_2016_1515_MOESM1_ESM.docx-0-Gene_symbols
Genes (11): RPL13A HSP90AB1 PPIA ACTB RPLP0 GUSB HPRT1 TFRC UBC B2M GAPDH

Column: 12906_2016_1515_MOESM3_ESM.docx-0-Gene_symbol
Genes (24): SUSD6 BIRC3 CXCL6 MT1G GFPT2 GNA15 C1QTNF1 CXCL2 CEBPD G0S2 MFSD2A BDKRB2 ICAM1 CXCL1 IL6 MSC CYP4B1 CCL2 CD83 CXCL8 CFB HAS3 GCH1 IRF1

Column: 12906_2016_1515_MOESM3_ESM.docx-1-Gene_symbol
Genes (24): RASSF5 NFKBIA SLC2A6 POPDC2 SLC39A14 SOD2 TNFSF9 NFKB1 PTGES NINJ1 NOD2 RBM47 RNF144B NKX3-1 TNFAIP3 SLC25A24 TFPI2 PDLIM4 VCAM1 NFKBIZ MT1X ZC3H12A TNFAIP6 TNFAIP2

Column: 12906_2016_1515_MOESM3_ESM.docx-2-Gene_symbol
Genes (26): WEE1 MIDN SLC38A2 PHF13 SERTAD4 ANKRD37 EBF3 MNT ZCCHC14 GARRE1 ADCY9 BCAR3 STC2 FMN2 SCHIP1 NAB2 ZBTB4 TMEM200A CITED2 DKK1 SETDB2 FOXF2 RIN2 LDB2 SLC20A1 DACT3
